Source: Rummagene, which extracts columns of genes from supplementary tables. Genes are given as human symbols even where the study used another organism, and not in the table's order.

Genes (6): TLR2 TLR3 TLR4 TLR5 TLR7 TLR9
Column: Table_1.docx-0-TLR_Activation_according_to_manufacturer
Caption: obtained from Sigma Aldrich. A list of the TLR ligands used is provided in **Table S1**  Click here for additional data file

Paper: PMC8786796
